Paper: PMC8551289
Gene lists read by software from the paper's tables and supplementary files (Rummagene). Names were converted to human gene symbols, whatever the organism studied; row order is not kept.

Column: 41598_2021_Article_182.nxml--Name
Caption: After eliminating duplicates, **1**  The 19 key protein targets of NCMs selected based on three topological parameters, including degree, betweenness, and closenessAKT1SRCCASP3COMTDRD2ESR1HTR1ADRD4OPRM1CCND1OPRK1CXCR2MAOBDRD3CHRM2MAOAOPRD1OPRL1SLC6A4
Genes (19): AKT1, CASP3, CCND1, CHRM2, COMT, CXCR2, DRD2, DRD3, DRD4, ESR1, HTR1A, MAOA, MAOB, OPRD1, OPRK1, OPRL1, OPRM1, SLC6A4, SRC
